Paper: PMC5553784
Source: Rummagene, which extracts columns of genes from supplementary tables. Genes are given as human symbols even where the study used another organism, and not in the table's order.

Column: 12864_2017_3986_MOESM2_ESM.xlsx-Hoja1-Unnamed_1
Caption: paired-end reads per sample and 69.8% of them were unambiguously mapped to the pig Sscrofa10.**2**  Differentially expressed genes (q-value <0.05 and |fold-change| > 1.5) in the pig gluteus medius muscle at fasting (T0) vs 5 h (T1) vs 7 h (T2) after eating. (XLSX 900 kb)
Genes (449): FIGN, CSGALNACT1, SCD5, DCLK1, SMTNL2, KLF4, CHAC1, TWIST2, NLRP3, DFFB, BCDIN3D, PDSS1, ADAMTS1, ULK3, HOXD1, ARRDC4, DLC1, SOCS1, HMGN1, CDC7, SLC39A14, RND1, PTGS2, MAFF, RPLP2, LDHB, TLR2, SKP2, FBXO48, TIAL1, ANGPTL4, RAPGEF2, CAPN15, ABCA4, ICMT, MYF6, BCOR, COX6B1, DKK2, PTPN3, MYH10, FITM2, SRXN1, MYO19, ABCC1, ADORA3, OMD, DNAJB1, MYC, CASC3, CHRNG, ATP5ME, ATP1A1, ZNF518B, LAD1, KIFC2, ARMC7, PANK1, MYH2, SH3RF1, BCL9, UBE2E2, NR6A1, SLCO2A1, ARHGEF17, THBS2, TIMP1, MALL, MYL4, ATOSB, ACHE, LRRC52, UNC5CL, ADAMTS14, ARHGAP24, NDEL1, NR2F1, SCN5A, PER2, SDC4, HOXB6, SNX11, PITX2, EVA1C, EIF1B, PIGH, ENY2, SLC38A11, SEMA4G, PLA2G7, SPATA4, TXNIP, NR4A2, GRPEL2, AMPH, SALL2, PBX1, KLHL29, GFRA2, H1-3, PRICKLE3, SIRAL2, MRPS21, HIVEP2, DZANK1, PADI2, UBIAD1, CHRND, INKA2, ARHGAP26, ADCY4, HECW2, BMAL1, ACTC1, NCKAP5, CHN2, BTNL9, CSRNP1, CLDN7, NEO1, GALNT5, ACTR3B, HECW1, NPTX2, PHF23, G0S2, DEPP1, THBS1, SLC30A2, TSPAN6, ADM5, SIK1, RASAL2, SDHAF1, KLF5, CTRC, PNPLA4, SLC31A2, ZDHHC5, PDE4B, MYL5, TIMCC, PXYLP1, ZNF217, NRIP2, EGR2, TMEM151B, MYADM, CNOT9, CD68, CEBPD, CIPC, CHRNA9, SCAMP2, BCAS1, TANK, SLC25A44, FABP3, LMOD2, VIPR2, RPS20, REEP4, ATP5MC2, CCR1, EED, ZFPM2, MEOX1, SGCG, WNT11, SLC29A2, FOXO1, CDC25A, PLBD1, ABCC6, C4BPA, SELE, MANEA, KBTBD4, LSAMP, IL18, DHX35, C5AR1, MVP, TIRAP, PFDN1, NFATC1, SLC38A2, STC1, CREM, MMP25, PTHLH, BHLHE40, RBM20, OSBPL7, TMEM120B, TLE4, NTSR2, PPP1R3C, CLCN1, METRNL, BACH2, SOX13, RPL35A, HNRNPA2B1, WDR82, IPO13, RPS18, SBK1, RASGEF1B, STARD7, RGSL1, IRF2BPL, ANKRD37, FHL3, ARID5B, MCCC2, ZMYND10, SCO2, NBAS, TPCN2, RPS6KA1, POLR3H, BCL7A, SLC31A1, LCMT1, XIRP1, BPNT1, CIART, HIRA, PAK1, SLC27A4, TPD52L1, TBC1D4, JARID2, TRIM63, UBE2E1, RPS21, CHCHD4, DBP, FAM167B, NAA40, ADRA1D, CASQ2, TJP3, BTG2, LDLRAP1, PDZRN4, CSPP1, FOS, CHURC1-FNTB, NEXN, MIGA2, OCA2, GNAT1, MAPK4, CSF1, TRIM65, ZBTB16, RPL14, RUNX1, HDAC9, PPP1R10, FDXACB1, TDRKH, CYCS, C10orf71, VASH2, RERE, SOX17, IL9R, OSBPL6, ZNF821, AMER1, GOT1, RPS24, ZNF462, DMRT2, TACC1, PGAP4, PIK3C2B, MFSD2A, RPS23, CDH17, HNRNPA1L2, KCNK13, FGF1, RPS16, NAV2, SIRT4, GLUL, SYNJ2, ATP1B3, MYOG, ZNF48, FREM2, C6orf47, SMN2, ORC1, UNC93B1, PFKFB3, PGAM1, ZNF691, NUAK2, TAGLN2, STON2, CEP131, NFE2L3, C2orf68, ICAM1, HSPB8, EFNA4, IL1R1, ADPRM, SOX9, TF, IL6R, TPX2, RNF4, RPL39, UBL5, BCL2L11, SERTAD4, KCNE4, TIGAR, EEIG1, CHRNE, ATF3, TMEM35A, VAV2, VEGFD, GRAMD1B, EPHB2, ACTN3, SLC22A16, SAMD4B, ZCCHC12, OVGP1, DCAF12, RIMKLA, WIPI1, C6orf136, FFAR4, PPP1R16B, UBB, SLC10A6, SLC60A2, CABP1, CRY2, PRDM8, TMEM169, FAM110B, COPE, TBC1D8, CYP26B1, NET1, BARX2, NEU3, PLEKHH3, AAK1, TRPC7, SYBU, NANOS1, BOC, HDAC10, FAM13A, IGSF1, KHDC4, SCCPDH, ZNF395, TNRC6B, XRCC3, GYS2, PPIE, EPS8L3, FBXL20, CCDC71L, ANKRD44, ACKR1, ADAMTS4, AQP7, RPL9, KAT2A, RBFOX2, NDUFA2, PLPPR5, LIPG, ALG9, ANGPTL2, SYNE3, KY, NR4A3, SLC19A2, PPIA, TMC7, HSPB1, ABRA, ZSCAN21, RPL22, ELL3, HCN3, TAF13, H3-3A, CLU, FUT8, CYTIP, CD8B, KIAA1328, HYAL2, TNFAIP3, HOMEZ, RPS19, SLC35E3, YOD1, FLVCR1, ACBD4, KLF13, PPIF, CREB5, PER1, ARHGAP36, KEAP1, TNNT2, PRSS36, THAP9, SAT1, PHF10, SERTAD3, MYOD1, FOSL2, ALPK2, PLA2G4E, PHLPP1, SGMS2, NCF2, HPCA, ZHX2, FBXO32, ANAPC5, NR1D1, KCNT1, GATA3, ACCSL, OSMR, HDAC5, CHD7, CNRIP1, RGS8, PDE7A, ELL2
